Source: Rummagene, which extracts columns of genes from supplementary tables. Genes are given as human symbols even where the study used another organism, and not in the table's order.

Genes (595): ABCA5 ABCB9 ABHD13 ACOT4 ACSL1 ADM AFF1 AKR1C1 ALAS2 ALOX15 ANAPC10 ANGPT1 ANKRD22 ANKRD36C AOC1 AOC3 AP5B1 APLF ARGLU1 ARHGAP23 ARHGAP26 ARHGEF11 ARHGEF12 ARL17A ARL17B ARSD ASAH2B ASPDH ASPRV1 ATF3 ATP23 ATP5MJ ATP8A1 ATP9A AURKA AURKB AZU1 B3GALT2 B4GALNT4 B9D1 BASP1 BATF2 BBS10 BHLHA15 BHLHE41 BICDL2 BIRC5 BMERB1 BMI1 BNIP1 BTBD8 BUB1 BUB1B C19orf33 C1QA C1QB C1QC C2 C8orf44-SGK3 C9orf72 CA13 CABLES1 CACNB4 CADM1 CALHM6 CAPZA2 CARF CASP5 CAV1 CC2D2A CCDC82 CCL23 CCNA2 CCNB1 CCNB2 CCNE1 CCNF CCNT2 CD274 CD38 CD52 CD69 CDC20 CDC25A CDC45 CDC6 CDCA2 CDCA3 CDCA5 CDKN1C CDKN2B CDT1 CEACAM6 CEACAM8 CELSR3 CENPF CENPK CENPM CENPW CEP170B CEP55 CEP85L CFAP418 CFAP68 CHI3L1 CHPF CHST10 CIT CKS1B CLC CLCN1 CLEC9A CLIC2 CLK1 CLSPN CMC2 CMPK2 CNTNAP3B COMMD6 COPZ2 COX6C COX7B COX7C COXFA4 CPXM1 CREB5 CTSG CTSL CXCL8 CYP4F22 DAAM2 DBI DDIAS DDX3X DDX3Y DDX43 DEFA1 DEFA3 DEFA4 DHRS12 DLGAP5 DNAH17 DNAJB14 DNAJB4 DNASE1L3 DOK3 DSC2 DTL DYSF E2F8 ECHDC3 EDN1 EEA1 EFCAB13 EIF1AX EIF1AY ELANE EMP1 EPHB1 EPOP EPSTI1 ERCC6L2 ESCO1 ESF1 ESPL1 ETS2 EVC EVC2 EVI2A EXO1 FAM135A FAM20A FAM76B FANCM FCAR FCGR1A FCGR3B FCHO2 FFAR2 FGFR2 FGGY FHDC1 FLT1 FLT3 FOSB FOXM1 FRMD4B FSD1L FYB1 GALNT4 GBP5 GBP6 GCNT4 GCSH GEMIN2 GFRA2 GGACT GGH GINS2 GK GLB1L GLDC GLI1 GMFB GNG10 GOLGA8K GPR155 GPR171 GPR20 GPR34 GPR84 GPRC5D GRAMD1C GTSE1 H2AC25 H2BC12 H2BC17 H2BC21 H2BC5 H4C8 HASPIN HCAR2 HCAR3 HDGFL3 HECW2 HES4 HEY1 HINT1 HJURP HK2 HMGB3 HNMT HOOK1 HPDL HROB HSF5 HSPA6 IDO1 IFI27 IFI27L1 IFI27L2 IFI44 IFI44L IFI6 IFIT1 IFIT3 IFITM3 IFT80 IGLL5 IL34 INHBB IPMK ISG15 ITGA2B ITGAV ITM2C JAKMIP1 KATNBL1 KBTBD8 KCNH8 KCNN3 KDM5C KDM5D KDM6A KIAA0825 KIF11 KIF18B KIF20A KIF23 KIF24 KIF2C KIF4A KIFC1 KISS1R KLHDC1 KLHL11 KLHL14 KLK1 KLRC1 KLRC2 KLRC4 KPNA5 KRCC1 KREMEN1 LAMC1 LAMP5 LCN2 LCOR LDHD LILRB5 LIMK2 LOC102723407 LOC102724971 LOC400499 LPAR6 LRRC4 LSM3 LTF LYNX1 LYPD2 MARCKS MARCO MBOAT2 MCM10 MCM2 MCM4 MED12L MELK MFSD6L MIB1 MINDY2 MIXL1 MKI67 MMP23B MOXD1 MRAS MRPL13 MRPL22 MRPL3 MRPL47 MRPL50 MRPS28 MRPS33 MS4A4A MS4A7 MSR1 MT2A MYBL1 MYBL2 MYBPH MYEF2 MYNN MYO10 MYO1D MYO6 MYOF MZB1 NBL1 NCAPG NCAPH NDUFA5 NDUFAF8 NDUFS4 NHLRC1 NHS NID1 NKX3-1 NNAT NR4A1 NRN1 NRP1 NSMCE2 NT5DC2 NUDCD1 NUSAP1 NUTM2G OAS1 OAS3 OBI1 OLFM4 OLFML2B OMG OPLAH ORC1 OSBPL8 OTOF OTUD6B OTUD7A OTX1 P2RY14 PARM1 PCYT1B PDCD1LG2 PDF PFDN5 PHF5A PHGDH PHLPP1 PIGZ PKMYT1 PKN2 PLAAT2 PLAG1 PLB1 PLCH2 PLEK2 PLGLB1 PLIN4 PLK1 PLXNB1 PMP22 POLR2K PPP1R3B PRDX4 PRKX PROCR PROK2 PRRG4 PRSS33 PRTN3 PSMA4 PSMA6 PTAR1 PTGES PTGS2 PTK6 PTPRF PTTG1 PUDP PYCR1 RAB20 RAB33B RAD51 RAD54L RBBP8 RBM47 RGS18 RHOBTB1 RICTOR RNASE2 RNASE3 RNF24 RPL17 RPL21 RPL23 RPL26 RPL27 RPL30 RPL31 RPL34 RPL35 RPL36A RPL39 RPL41 RPL7 RPL9 RPLP0 RPS10 RPS15A RPS17 RPS18 RPS21 RPS27 RPS27L RPS29 RPS3A RPS4Y1 RPS7 RRM2 RRM2B RSAD2 RSL24D1 RTKN2 RTL5 RTN2 RTP4 RWDD1 SAMD12 SAMD9 SCML1 SCN1B SCO2 SCOC SDC1 SDC2 SDC3 SDSL SEC14L5 SELL SERPING1 SFRP2 SFTPD SHCBP1 SIGLEC8 SIPA1L2 SIRPA SKA1 SLC1A4 SLC22A1 SLC22A16 SLC29A1 SLC2A13 SLC2A5 SLC39A10 SLC40A1 SLC45A1 SLC47A1 SLC4A1 SLC4A7 SLCO4A1 SLFN12L SNX16 SNX4 SOCS3 SOFU1 SPAG16 SPAG5 SPATA1 SPP1 SRGAP2C SSPN STIL STS STYK1 SYCP2 SYT2 TCEAL1 TCN2 TFEC TGFA TICRR TIMP2 TK1 TLR1 TLR2 TMCO1 TMEM121B TMEM123 TMEM158 TMEM252 TMEM256 TMEM267 TMEM272 TMEM51 TMSB4Y TMTC3 TNFRSF13B TNFRSF17 TNNT1 TOMM7 TOP2A TP53INP2 TPSAB1 TPT1 TPX2 TRAIP TRANK1 TRAT1 TRIM23 TRIM61 TRIM74 TRIP13 TRMT13 TROAP TSPEAR TTC9 TUBB4A TWF1 TXLNB TXLNG TXNDC5 TXNDC9 TYMS UBE2C UPK3A UQCRQ USP44 USP53 USP9Y UTY VASH1 VIL1 VMO1 VSTM1 WASHC4 WDFY3 WNT5B YBX3 ZBTB32 ZBTB41 ZDHHC11B ZDHHC17 ZFP36L1 ZFX ZFY ZG16B ZMAT1 ZMYM1 ZNF117 ZNF121 ZNF141 ZNF22 ZNF267 ZNF292 ZNF354B ZNF438 ZNF441 ZNF550 ZNF571 ZNF594 ZNF680 ZNF703 ZNF708 ZNF736 ZWINT
Column: DataSheet1.xlsx-DEGs-gene

Genes (369): ABCA5 ABCB9 ABHD13 AKR1C1 ALAS2 ALOX15 ANGPT1 ANKRD22 ANKRD36C AOC1 AOC3 ARGLU1 ARHGAP23 ASAH2B ATF3 ATP8A1 AURKA AURKB AZU1 B3GALT2 B9D1 BATF2 BBS10 BHLHA15 BHLHE41 BIRC5 BMI1 BTBD8 BUB1 BUB1B C19orf33 C1QA C1QB C1QC C2 C8orf44-SGK3 C9orf72 CA13 CABLES1 CACNB4 CALHM6 CAPZA2 CARF CASP5 CAV1 CCDC82 CCL23 CCNA2 CCNB1 CCNB2 CCNE1 CCNF CCNT2 CD274 CD38 CD69 CDC20 CDC25A CDC45 CDC6 CDCA2 CDCA3 CDCA5 CDKN1C CDT1 CEACAM6 CEACAM8 CENPF CENPK CENPM CENPW CEP55 CEP85L CFAP418 CHI3L1 CHPF CIT CLC CLEC9A CLK1 CLSPN CMPK2 CNTNAP3B CPXM1 CTSG CTSL CXCL8 CYP4F22 DAAM2 DDX3Y DEFA1 DEFA3 DEFA4 DLGAP5 DNAJB14 DNAJB4 DTL E2F8 EDN1 EEA1 EFCAB13 ELANE EPSTI1 ERCC6L2 ESCO1 ESPL1 EVI2A EXO1 FAM135A FAM20A FAM76B FANCM FCGR1A FCHO2 FLT1 FOXM1 FSD1L GALNT4 GBP5 GBP6 GCNT4 GGH GINS2 GLDC GMFB GNG10 GOLGA8K GPR171 GPR20 GPR34 GPR84 GPRC5D GRAMD1C GTSE1 H2BC17 HASPIN HDGFL3 HECW2 HES4 HEY1 HJURP HMGB3 HOOK1 HPDL HROB HSF5 IDO1 IFI27 IFI44 IFI44L IFI6 IFIT1 IFIT3 IFITM3 IFT80 IGLL5 IL34 INHBB IPMK ISG15 ITGA2B ITGAV ITM2C KATNBL1 KBTBD8 KCNH8 KCNN3 KIAA0825 KIF11 KIF18B KIF20A KIF23 KIF24 KIF2C KIF4A KIFC1 KISS1R KLHDC1 KLHL11 KLHL14 KLK1 KLRC1 KLRC2 KLRC4 KPNA5 KRCC1 LAMC1 LAMP5 LCN2 LCOR LILRB5 LOC102723407 LOC102724971 LOC400499 LPAR6 LTF LYNX1 LYPD2 MARCO MCM10 MCM2 MCM4 MELK MIB1 MINDY2 MIXL1 MKI67 MOXD1 MRAS MS4A4A MS4A7 MSR1 MT2A MYBL1 MYBL2 MYBPH MYNN MYO1D MYO5C MYOF MZB1 NBL1 NCAPG NCAPH NHS NID1 NKX3-1 NNAT NR4A1 NT5DC2 NUSAP1 NUTM2G OAS1 OAS3 OBI1 OLFM4 OLFML2B OMG ORC1 OSBPL8 OTOF OTUD6B OTX1 P2RY14 PARM1 PDCD1LG2 PHGDH PKMYT1 PKN2 PLAAT2 PLAG1 PLEK2 PLGLB1 PLK1 PMP22 POLR2K PRSS33 PRTN3 PTAR1 PTGES PTGS2 PTPRF PTTG1 PYCR1 RAB33B RAD51 RAD54L RGS18 RICTOR RNASE2 RNASE3 RRM2 RRM2B RSAD2 RSL24D1 RTKN2 RTP4 SAMD9 SCML1 SCO2 SCOC SDC1 SDC2 SDC3 SDSL SEC14L5 SEPTIN4 SERPING1 SFRP2 SFTPD SHCBP1 SIGLEC8 SKA1 SLC1A4 SLC22A1 SLC22A16 SLC29A1 SLC2A13 SLC2A5 SLC39A10 SLC47A1 SLC4A7 SLCO4A1 SLFN12L SNX16 SOFU1 SPAG5 SPATA1 SPP1 SRGAP2C STIL SYCP2 TCN2 TFEC TICRR TK1 TMEM123 TMEM158 TMEM252 TMEM267 TMEM51 TMTC3 TNFRSF13B TNFRSF17 TNNT1 TOP2A TP53INP2 TPX2 TRAIP TRAT1 TRIM23 TRIP13 TRMT13 TROAP TSPEAR TWF1 TXLNB TXNDC5 TYMS UBE2C UPK3A USP44 USP53 VMO1 VSTM1 WASHC4 WNT5B ZBTB32 ZBTB41 ZDHHC11B ZDHHC17 ZG16B ZMAT1 ZMYM1 ZNF117 ZNF121 ZNF141 ZNF267 ZNF292 ZNF354B ZNF441 ZNF550 ZNF571 ZNF594 ZNF680 ZNF703 ZNF708 ZNF736 ZWINT
Column: DataSheet1.xlsx-gene_modules-gene

Paper: PMC11458388
